Source: Rummagene, which extracts columns of genes from supplementary tables. Genes are given as human symbols even where the study used another organism, and not in the table's order.

Genes (7): DAPK1, DAPK3, FLT1, FLT4, PAK1, PIM1, RET
Column: v1.xml-Table_3-Kinase

Paper: PMC3076536
